Paper: PMC9388106
Source: Rummagene, which extracts columns of genes from supplementary tables. Genes are given as human symbols even where the study used another organism, and not in the table's order.

Column: pnas.2123146119.sd04.xlsx-Sheet1-Dataset_S4_Differentially_expressed_neuropeptide_system_genes_in_PFC_subregions_sexes_and_hemispheres
Genes (121): LEPR, APLNR, CHGB, NMUR2, PYY, NPFF, MCHR1, NPR3, GH1, PNOC, NTSR2, GRP, SORT1, RLN2, GALR1, CBLN2, CRHR1, PDYN, SST, OPRL1, NPY1R, NPPA, UCN, AVPR1A, GHRHR, CALCRL, RAMP2, SCT, OXT, NPR2, SSTR1, RLN1, CRH, HCRT, UTS2B, TACR3, PRLR, BDKRB2, TRH, OPRD1, RXFP1, APLN, AGTR1, ADCYAP1R1, CBLN4, NPPC, EDNRB, CBLN1, NPPB, NPFFR2, ADM, CARTPT, NPW, MCHR2, EDNRA, GNRH1, RAMP3, TAC3, VGF, VIPR1, OPRK1, POMC, GIPR, CBLN3, OPRM1, VIPR2, CRHR2, UCN2, CALCA, GALR3, NTSR1, EDN3, ADCYAP1, NMB, GAST, SSTR2, NMUR1, AGT, TAC1, CCKBR, GNRH2, GLP2R, ADIPOR1, MC4R, NUCB2, ADIPOR2, HCRTR2, NPB, CALCB, HCRTR1, CORT, CCK, SCG5, SSTR3, NPFFR1, GAL, PRLHR, TACR1, NPY2R, RAMP1, KISS1, TACR2, PMCH, OXTR, KNG1, SCTR, NMU, KISS1R, GHR, GHRL, BDKRB1, EDN1, PENK, NPY5R, GHRH, NPR1, VIP, NPY, AGRP, CHGA, TAC4

Column: pnas.2123146119.sd05.xlsx-Sheet1-Dataset_S5a_Co-expression_results_of_NPs_across_17_PFC_subregions_and_3_RefCorts
Genes (120): EDN3, NMUR1, CALCB, CCK, BDKRB2, NPW, AGT, RXFP1, NTSR2, RAMP1, ADIPOR2, SORT1, TAC1, PENK, CRHR2, PDYN, CHGB, GRP, RAMP3, NPY2R, ADCYAP1, SSTR1, ADM, KISS1R, PNOC, SCTR, GIPR, UCN, CBLN3, GNRH1, NTSR1, KNG1, HCRT, GHRHR, NMB, NPPA, NPY5R, TACR1, SSTR3, EDN1, OPRK1, TAC4, GAL, NPFFR1, CHGA, GNRH2, GLP2R, POMC, PRLR, MCHR1, SCG5, GHR, UTS2B, CORT, VIP, TACR2, NMU, CBLN1, SCT, ADCYAP1R1, CBLN4, CBLN2, HCRTR1, SST, NPR3, CALCA, GHRH, SSTR2, NMUR2, PYY, MC4R, OXTR, ADIPOR1, NPPC, VIPR2, VIPR1, GALR3, AVPR1A, RAMP2, CRH, PRLHR, APLNR, RLN2, GHRL, APLN, OPRD1, CALCRL, TACR3, MCHR2, GALR1, UCN2, OPRL1, OXT, GAST, NPFF, OPRM1, KISS1, NUCB2, TAC3, CRHR1, NPR2, NPB, NPPB, EDNRA, NPR1, CCKBR, NPY1R, AGTR1, AGRP, NPY, LEPR, EDNRB, RLN1, NPFFR2, BDKRB1, VGF, HCRTR2, PMCH, CARTPT, TRH

Column: pnas.2123146119.sd07.xlsx-Sheet1-Unnamed_1
Genes (161): ADM, NPR2, MLN, KISS1R, RAMP1, MC3R, NMUR1, GHSR, CBLN4, CRHR2, NPY1R, EDN1, UCN2, POMC, GRPR, OXT, OPRM1, UCN3, CARTPT, NMU, APLN, EDNRB, NPFF, SORT1, GHRHR, NPY4R, CRH, HCRTR2, MCHR2, NPY2R, NPBWR1, MC4R, NPW, RLN2, CALCB, TAC4, TACR2, NPFFR1, CBLN2, IAPP, UCN, NTSR2, CORT, GHR, GH1, GAST, GAL, PMCH, CALCRL, PNOC, NMS, TAC3, GNRHR, GALR2, NPFFR2, ADCYAP1R1, NPVF, CBLN3, SCG5, RLN1, GHRH, VGF, MCHR1, AVPR1A, PRLH, OPRD1, LEPR, NPBWR2, ADIPOQ, SCTR, EDNRA, RAMP3, ADIPOR1, SSTR5, TAC1, TRH, AGRP, SCT, NPPA, GIP, HCRTR1, GLP1R, CCKBR, NPB, GCG, AGTR1, PYY, TACR1, CRHR1, NPPC, KISS1, GHRL, RAMP2, KNG1, NTSR1, CHGB, NPY, BDKRB1, GIPR, NTS, PDYN, TACR3, AGT, NMB, CBLN1, NPR3, GNRH2, UTS2B, NPPB, ADCYAP1, CCK, AVPR1B, OPRL1, OXTR, VIP, UTS2, NUCB2, VIPR1, AGTR2, PPY, GALR1, AVP, RXFP1, HCRT, VIPR2, SSTR2, SST, TRHR, SSTR1, PRL, CHGA, MLNR, BDKRB2, CCKAR, NMUR2, SSTR4, EDN3, APLNR, PENK, UTS2R, PRLR, GCGR, NPSR1, NPR1, SSTR3, AVPR2, CALCA, NPY5R, PRLHR, OPRK1, NPS, NMBR, EDN2, GLP2R, RXFP2, GRP, GNRH1, GALR3, ADIPOR2, CALCR, LEP

Column: pnas.2123146119.sd03.xlsx-Sheet1-Dataset_S3_Full_list_of_the_peptides_and_their_corresponding_receptors
Genes (78): ADIPOQ, UCN3, NMB, HCRT, MLN, NPY, CALCB, LEP, EDN2, PENK, IAPP, RLN2, UTS2, CRH, RLN1, NPB, PMCH, NUCB2, ADCYAP1, EDN3, SCG5, GRP, NPFF, NPS, CALCA, GNRH1, CARTPT, GAL, PNOC, CBLN2, CCK, GNRH2, OXT, APLN, UTS2B, CBLN3, GH1, PPY, NTS, CHGB, PDYN, PYY, NPPA, VIP, NPPC, CBLN4, GHRL, UCN2, GIP, TAC3, PRLH, GCG, NPVF, POMC, CBLN1, KNG1, PRL, KISS1, TAC1, AGT, CORT, EDN1, GHRH, NMS, VGF, SCT, NMU, UCN, CHGA, GAST, NPPB, AGRP, AVP, NPW, TRH, ADM, TAC4, SST

Column: pnas.2123146119.sd06.xlsx-Sheet1-Dataset_S6_Differentially_expressed_neuropeptide_system_genes_in_PFC_versus_RefCorts
Genes (28): NPR3, LEPR, APLNR, OXTR, CBLN1, CCKBR, CARTPT, RAMP1, CRHR1, SST, UCN, TACR3, SORT1, ADIPOR2, CBLN3, OPRL1, KISS1R, NPY2R, ADCYAP1, CBLN2, OPRM1, CRH, ADCYAP1R1, MC4R, VIPR2, NTSR1, EDNRA, CORT
